Paper: PMC8215664
Source: Rummagene, which extracts columns of genes from supplementary tables. Genes are given as human symbols even where the study used another organism, and not in the table's order.

Column: Table_4.docx-0-Hyper-methylated_genes
Caption: the pregnancy is healthy or complicated by PE ( Figure 7 ). In the **Supplementary Data**  Click here for additional data file
Genes (93): OR10X1 GRHPR ABLIM1 ECHS1 TRPM2 BRK1 SETDB1 TFRC SFRP5 PRICKLE2 LPP SCLY CASP7 GRAP2 RGPD2 SLU7 PROCR ACKR1 MAN2C1 UQCRFS1 SF3B1 CAPZA2 SEC31B ADCY10 GNG7 GSR VPS26A NAGK H4C13 CNTN1 SIPA1L2 GSTM2 BCAT2 ALG2 CYP3A43 TAB2 OR6C70 MET OR1G1 PPARD CHST4 PAPSS1 TPM4 GSTK1 APC LYPLA1 CD6 GAPDHS PANK3 AP3M2 B3GAT2 WEE1 SLC7A7 NUMB TRPV2 CYB5R3 MRC1 E2F5 FADS6 GAL3ST1 APH1B AKAP8L BPGM GMDS AMBRA1 TUBA1C B3GALT1 PSMB5 RAB7A AP1M1 CADM1 SSTR2 USE1 IQSEC1 FGF1 PRPH IST1 DNAH5 SNX2 MOCS3 SPTLC1 H4C12 FXN CUL2 GEMIN4 TFAP4 MAN2A2 KCNE1 UNC13A MRPL28 SF3A2 AGTR1 HYI

Column: Table_4.docx-0-Hypo-methylated_genes
Caption: the pregnancy is healthy or complicated by PE ( Figure 7 ). In the **Supplementary Data**  Click here for additional data file
Genes (111): WWP2 RPS26 IL21R GADD45B ESR1 NMD3 AHCY GANC PGA3 SPP1 PILRA NPBWR1 CDC23 PMAIP1 PSMC5 CABP1 HMGCL TK1 ISYNA1 AUH GAPDHS RPL29 MDN1 FYB1 BTRC SEMA5B PITX2 ANK2 NUP85 SNX3 DUSP6 PMS2 PDE4A RAP1A ACSF3 FZD3 RPL11 HTR3B DNAJB1 RAMP3 FLT3 TNFSF13B PPP2R2C RGPD2 APP CCND3 LBP SLCO1B3 SRSF3 CLDN18 DAGLA CNGB3 PPCDC GSPT1 GNAS OR1L1 UNC13C DDX23 GABRP UGT1A5 KCNJ8 TRIM71 PLA2R1 CLDN10 CD7 ATF1 PISD HCAR3 TOB2 RPL13 LNPEP SRSF1 UBE2L6 SLC51A NFKBIZ CD247 BTD CLDN15 PRKG2 LSM6 RANBP2 ACER2 GATM ANGPT2 ETS1 YWHAZ SAT2 NR2E1 MSH3 UBE2F CSF1R RUNX1 URM1 PLA2G12B GNAQ SLC8A1 ATF6 GRAP2 PIK3AP1 CLDN25 PFKFB3 RPS16 NUP160 NANS ERCC6 CA5A GNA15 CD86 KCNMB1 DEGS1 NCK1
